Gene lists read by software from the paper's tables and supplementary files (Rummagene). Names were converted to human gene symbols, whatever the organism studied; row order is not kept.

Genes (11): EPHB4 ABCB9 INAVA MPHOSPH9 TRIP6 SRRT SLC12A9 PLCL1 ARL6IP4 SLC39A8 RFTN2
Column: pouget2019_autoimmunesczpleiotropy_supplementarytables_ddz145.xlsx-S3_Table-Unnamed_9
Caption: risk variants. For the complete list of non-HLA immune risk variants, see Supplementary Data, **Table S2**  Click here for additional data file

Paper: PMC6891073
